Paper: PMC10651451
Source: Rummagene, which extracts columns of genes from supplementary tables. Genes are given as human symbols even where the study used another organism, and not in the table's order.

Column: main.nxml--Code
Caption: **Table 2**  SPI (g/L of gallic acid equivalent) after outlier remotionMinAGLCANCORMONNEBNERPRIRABSAGSARSATTERTotal_meanTotal sd
Genes (8): AGFG1, AGL, NEB, NR1H2, NUP214, SAG, SAT1, TECR
